Paper: PMC7350917
Gene lists read by software from the paper's tables and supplementary files (Rummagene). Names were converted to human gene symbols, whatever the organism studied; row order is not kept.

Column: peerj-08-9458-s002.xlsx-Sheet1-Supplementary_Table_1_The_list_of_43_differentially_expressed_metabolism-related_genes
Caption: The list of 43 differentially expressed metabolism-related genes  Click here for additional data file
Genes (43): TRIM28 BSG PCNA COL3A1 MMP12 PHGDH COL10A1 COL1A1 DGAT2 DHRS9 MMP9 CLIC5 EVPL AARS1 CPT1A FOS PLOD1 CD24 PPARG NR5A2 ASCL2 MTHFD1 BMP2 ALDH1A3 SCNN1B FN1 SULT1B1 AKR1C2 COL5A1 SULF1 COL4A1 EDNRA COL8A1 PPARGC1A COL4A2 ITGA2 KLK6 COL12A1 JAG2 COL18A1 ACADVL COL11A1 AKR1C3
